Paper: PMC10929116
Source: Rummagene, which extracts columns of genes from supplementary tables. Genes are given as human symbols even where the study used another organism, and not in the table's order.

Column: 13046_2024_3002_MOESM2_ESM.xlsx-GSE164690-names
Genes (947): COXFA4L3, E2F7, GMPR, C8orf58, PTGIS, ZNF165, EIF5A, FXYD1, DHRS11, SESTD1, FAM24B, CDKN1C, NREP, STXBP1, IGF2BP2, UTP14C, TTLL7, TMEM86A, LGALS9C, BBS1, ASB15, AFAP1, SLC26A5, RECQL4, SPP1, BCL7A, ZFAT, PLSCR3, MAPK12, MORC4, PLD6, KLF16, MDK, NHS, NDOR1, P4HA2, DENND2B, CPM, IL1RN, TRIT1, ATXN7L2, BRICD5, FLVCR2, SLC29A1, USP21, RNASE1, SMG8, ZNF114, RMDN2, ANKRD22, S100B, CENPF, SEC14L6, CIMIP2B, ZNF624, ABCC3, FANCL, NOTCH4, TGFBR3L, SECTM1, CATSPERG, KCTD12, S100A12, ZNF256, TMEM88, FCGBP, SNCA, USP18, IL17C, MT1G, NAP1L2, PRKAR2B, FZD5, FAR2, AIFM2, HSPA2, MAPK8IP1, HPDL, NPIPB15, EREG, TMTC2, NEU3, FMN1, SUOX, ODAPH, NEU4, NUDT6, HARBI1, SLCO2B1, ZNF284, NME2, NOS3, DRC12, WIPF3, IFI27, TNFRSF10B, EGFL7, TMPPE, CCDC121, SNX15, SLC36A1, CFAP95, ZNF319, WDR90, MX1, PCDH1, IL6R, DISP1, CCL4L2, SLC7A7, FXYD2, SLC12A8, PCDH11Y, VWCE, CENPA, SLC15A3, ZNF547, NPFFR1, ZCCHC14, ZNF433, REEP2, IGSF10, PDP2, CSMD2, IQCN, HS3ST1, ALG10B, P2RX5, ZNF512B, IFIT3, ACVR2B, PKP4, HCAR2, SFTPB, RUSC2, CD14, TMEM135, CDYL2, SPHK1, FRRS1L, GPR82, EDDM13, PRSS3, RETN, TTC24, STIL, LRRC3, HFE, BEND5, CNR2, NR1H3, CSF1, TUBB6, IFI44L, BRSK1, VDR, IDO1, OR7C1, PFKFB2, FOXRED2, PIP5KL1, CDCA2, GUCY1A1, PROX2, MMS22L, GLS2, CST6, GRHL1, PCDHGA6, KLHL11, STARD9, POLR1G, C8orf88, SYNJ2BP-COX16, ETV1, ABCG2, CPNE5, PPP1R2C, CSF2RA, PEX12, C19orf33, NACA2, DDX47, MFSD2A, CD93, GPR135, KDF1, CXCL5, ASPHD2, NOCT, GSDMA, SAXO2, DLG3, LGALS2, SENP8, C1orf74, JCAD, ZNF486, ZNF341, ADAM9, TMEM176B, ZNF416, TNFAIP6, ACY1, HBB, CMPK2, NUP155, FUT2, LMTK1, H2AC12, GBP7, CC2D2A, ARHGEF5, MYRF, CDC6, WDR72, IFI6, FAM229A, TCN2, RANBP6, RTKN2, ZNF223, HCAR3, DRICH1, TBC1D4, C1QA, WWC2, FAM110C, TPM2, MACROD1, C2orf92, OSGIN1, RCAN2, BTBD3, LPIN3, CLNK, CCDC106, KIFC2, HOMER3, RGS16, KIF11, WDR31, GINS1, TCP11L2, SAG, HTRA1, DEPDC1B, GP1BA, ZCCHC8, APOL4, PTPRK, IL2RA, NPHP1, CDC50B, OSCAR, NAB1, MORN4, QPCT, HOXB6, HNMT, CEP76, KCNJ14, SLC3A1, CCDC40, ZNF432, PLA2G12A, MCTP1, CEP83, KLHL35, ENKD1, ABCB9, CRX, FAM227A, NPIPB6, PARP3, PLEKHA4, NCS1, PPARGC1B, IL1B, MAGEE1, MEX3A, CNDP1, PALD1, ZNF347, ZNF251, SLC39A14, AFAP1L2, CTSK, C11orf98, NBPF10, H4C1, SORT1, PEAK3, MMP12, RPS6KA2, ZNF90, INTS2, POLR2J3, TNFAIP2, LRP2BP, MARCKS, LONRF1, UTP25, MYH3, ZKSCAN2, ERBB3, SAMD13, ARHGAP17, ZNF418, PTPN14, LTF, LOC102724023, ANKEF1, CD276, BUB1B, ATP6V0A1, CCDC24, HYKK, MYO1E, MGAM, TRIM17, SLC35G1, SLC16A10, KREMEN1, NT5M, C9orf72, KRT86, TRIM60, BGLAP, L3MBTL1, DMC1, S100A9, TTLL10, GLDC, KCNRG, HK2, SEPSECS, NLK, MYO7A, INHBA, FSTL3, FAM89A, ESM1, FBXL2, ADAMTSL3, KIF13A, GAB1, CACNA1D, LCMT2, DDIT4L, FBXL18, GK, HOXB3, ZNF30, DLG5, ZBED8L, FRMD3, ZBTB34, HEATR5A, LILRA2, HDX, CCL25, CCR1, DPH1, CNOT6, ROBO4, TMEM176A, TYMP, CXCL9, TGFB1I1, MYORG, ENO3, UNC5CL, OTOF, NIBAN2, TF, FOCAD, NANOS3, PHLDB1, HMCN2, VSIG4, PANK1, BTBD8, TRIO, LYL1, FAM149B1, FANCD2, RSAD2, LNX2, DNAJB5, GPAT3, SLC16A8, TLR2, EDEM1, SDC2, RNF157, HROB, GPX3, PCYOX1L, PDE1B, USP46, STOX2, NRG4, FPR3, BCAN, BCL2L15, SPATA6L, EPSTI1, DEFB1, KLHL23, NBPF3, STAB1, MYO15A, NGFR, JCHAIN, PPP1R26, UBTD1, COG7, ARMCX2, ZC3H11D, SPAG6, CXCL10, IFI30, CALCRL, SPDYE16, SIX5, SMPDL3B, ADM2, CDH3, MCAM, CFD, ZC3H11B, ZHX3, NR3C2, DDX28, TNFSF9, ARHGAP22, APOE, SCUBE1, KHDC1, POMT2, SLC16A14, KANSL1L, OIP5, KCNMB4, GDPD3, GAB2, MMP9, STARD5, OVGP1, SIAE, KIAA1958, PTTG2, PAX8, MSS51, FAM153A, AZIN2, MISFA, HOMER1, TNFRSF13B, TTLL4, FNDC10, COX6B2, SNN, ALDH4A1, VPS9D1, ZNF93, LHFPL2, P2RY14, CAPN5, SPIRE1, PACSIN3, PLXND1, LGALS4, GYPE, TCEAL9, TDRKH, TGFB3, ZNF396, CEND1, DRC11, MIPOL1, DNAH17, MBLAC2, ARG2, PRKN, ZNF814, HSF5, TTC39A, CD80, ZNF530, PTGS1, PRPF40B, OLR1, TLCD3A, ZNF556, ITIH4, ARHGEF39, TMEM198, XRCC3, SNAI1, TET3, CCDC171, ADGRA3, NT5DC2, C16orf86, PAIP2B, MT1M, SERPINF1, PBLD, IPO8, DIXDC1, SETD9, KRT81, ACSL1, ZNF66, INPP5E, C6orf52, CHST6, SLC49A4, TP73, FAM184B, KBTBD6, NEDD4, ADPRH, ZNF888, PJVK, SYNPO2L, CDKL4, MLF1, PYCR3, RAD50, MBNL3, CYBB, ANPEP, PLEKHD1, ADAT3, CHAC2, ZNF678, KREMEN2, KLRC4-KLRK1, PTGER1, LRRC34, BMAL2, DSCC1, ZBTB8A, BMP2K, MAFB, EPM2A, NKAPL, CRYBB2, PLBD1, PTX3, ERICH3, SULT1C2, PIWIL1, TNNI2, CLOCK, RNF144B, WRN, RILPL1, TAGLN, DCLRE1B, ETV2, RAC3, CCNI2, BOLA2, PIK3C2A, IMPA2, C20orf144, FAM81A, SMIM1, RAB13, MOGAT3, GRK3, ZNF35, RWDD3, EPAS1, TDRD15, CAVIN1, C6orf132, ZNF257, GRAMD1C, CDCP1, LDHC, APLP1, TXLNB, IFIT2, ACE, DNAL1, CHRNA5, AQP8, ZSWIM4, SRGAP3, OPLAH, YY2, ATAD3C, PLEKHH3, DGKK, TEX29, NHLRC4, STOML1, UFSP1, MMP11, SCG5, PRDM15, ADAMTSL2, SPRED2, BACH1, CXCL1, HRH2, SERPINB2, MB, DLGAP5, CIP2A, ZNF587B, ZXDB, APOC2, INSL3, CSF1R, SLC2A14, WNT2B, SLC25A18, SPATA1, UTP15, ADCK5, HAP1, FBXL19, CXCL11, TRMT1L, IQCC, ROBO3, RAPH1, APOBEC3D, PRSS53, DYNLT2, IGLON5, SERINC5, PKIB, SLC16A1, E2F8, CXCL8, SERHL2, NAPSA, DMXL2, LAMP3, RDM1, TSHR, ZBTB32, RPE, CCBE1, H1-0, ACSM3, CC2D2B, ZBTB45, RILP, OCLN, AGRN, YPEL4, NEK2, ADM, DND1, ETV5, PEBP4, NEXN, VXN, INAVA, CDC42EP1, NBPF26, FPR1, MRC1, GP6, EPYC, LILRB2, SHF, TMEM268, CAMKK1, VMO1, SLC1A2, ERFE, MTMR8, P2RY6, MTHFD1L, DBF4B, FSIP1, CACNB4, SERPING1, KIF23, SLC7A4, CCDC38, DNAI7, H3C1, CCDC17, PAQR7, KCNA7, CFP, ZBTB33, EEIG2, ITGA10, PRORP, DLEC1, TMEM38A, EFNB1, C1QB, KIF2C, SPINT1, COL1A1, OR2L2, DAB2IP, ZNF816-ZNF321P, EFCAB7, TCTN1, ATP5MGL, CEP85, ABHD14A-ACY1, EPOR, FITM2, OAS3, C18orf54, PDE6A, ABCG8, GLI1, OR11G2, IFT140, PVRIG, CARMIL1, ZMAT4, CREG1, ID3, ANKRD53, SLX1B, BTBD2, CCDC157, CD68, SLC16A13, G0S2, CPT1B, ENPP6, TLR7, PI3, GOLGA6L9, B4GALT6, ALOX5AP, SPC25, GTF3C4, IFIT1, ZNF81, NPIPB2, VSIG1, OAS1, CA13, BRME1, ARHGAP33, TIMP2, MAP1A, PLAUR, SYNJ1, PTPN23, MSANTD2, GAS6, ATOSB, SORBS2, GCNT2, TNK1, CLEC4A, FGF7, GANC, ITSN1, FERMT2, MANEA, OBSCN, C5AR2, CPAMD8, ANK3, RGS18, EFCC1, GTF2A1, A2M, RTL6, LRP12, ZNF211, CCL2, UBTD2, TNIP3, ELMO3, MTCP1, APOC1, ZNF730, SLC6A4, NMNAT3, SIGLEC15, HERC5, MT3, SYNM, C5AR1, KCNE1, NCF2, LRRC69, SMIM10, CYSTM1, HMSD, NPM2, CCL22, C3, AGAP1, MUCL1, RIMS3, TNFRSF10A, RBMS2, DET1, PIWIL2, H1-5, CDK20, OR52A1, KCTD14, GDF11, RMI1, FBXO5, ANKS1B, PALB2, MMRN1, WDR19, RNF19B, RASSF8, TROAP, TUFT1, ASPRV1, H2BC12, HBEGF, NYAP2, TRIQK, EGLN2, CD163, ZNF843, CD36, S100A8, LRG1, PMCH, KCTD21, NEDD4L, CSF3R, IL1R2, AGMAT, ZNF597, HAUS8, NBPF9, CLEC7A, ZNF28, VWA7, INVS, ZNF551, LDHD, CLEC12A, MS4A7, CTRL, CTSL, KALRN, RFC3, PRRG4, FBXO2, SAPCD2, TTC12, COCH, CCL3L1, ZNF844, RAB11FIP3, ZGRF1, PTGS2, MC1R, RBM47, DNMT3B, PEG10, PGAP1, FSCN1, VAV2, ZC3HAV1L, METTL27, ATP11A, LSM11, POMGNT2, ZNF665, ZNF500, BACE2, SGK1, ZRANB3, HOXC4, SCARF1, GGT5, PLEKHM3, FASLG, RGMA, TPSAB1, ZNF813, ZNF436, PARS2, SSTR3, SNX22, GEM, MCRIP2, CD300E, C1QTNF6, PMP22, PTK2, CLEC10A, TRAPPC5, AQP9, RPL17-C18orf32, LEAP2, ZNF571, ETAA1, ANG, HMOX1, NAT14, FGF22, RBPMS2, CNNM3, FOLR2, ANKRD35, KLRF2, ZNF572, RTKN, FOXB1, WDHD1, PLAU, FAM161A, L3MBTL3, RAPGEFL1, ZNF213, FGD2, NR1I3, GPR137C, ARHGAP42, PRRT2, ADRB1, NUBPL, TRIM58, TNS4, BASP1, L1TD1, MN1, DCUN1D4, SCIMP, ZNF501, GPR34, TTC8, MAP4K3, TGIF2

Column: 13046_2024_3002_MOESM3_ESM.xlsx-GSE139324-names
Genes (1087): MSR1, POU3F1, OSCAR, SMIM11, SLC24A1, ANKRD50, NHLRC4, ZBTB32, EPB41L5, MATR3, TRIM47, RGS6, CRHR1, SLC16A10, NANOS3, ESCO2, BCL2L2, ZNF624, SIGLEC15, MAPK8IP1, NOMO2, INPP5A, SSTR2, NUBPL, H2BC13, SLC38A7, IFNLR1, SLITRK5, GBGT1, EPYC, BRMS1L, P2RX5, PEAK3, DPY19L1, CEP112, CCBE1, IL17C, ZNF891, CRPPA, BCL2L14, XKR6, ATP6V0A1, PRDM11, BRSK1, QTRT2, SLC15A3, ETV4, CD68, PRXL2A, AGRN, RBP7, SSH1, STIMATE, XYLT2, WDR97, TP73, DFFB, CLEC4E, REEP2, FBXO42, STRIP2, CNDP1, PLAU, ENPP6, PDGFA, TMEM121, TIGD3, ETV5, PNPLA7, WNT7B, ANGEL1, GRAMD1C, ANKS1B, LEKR1, SLC12A7, EPAS1, CEACAM4, PRDM5, ANKRD9, GPR135, IGFBP6, PRRT3, CLEC10A, ADGRL1, DLG4, SPATS2L, TRIM54, PEAK1, NECTIN3, SCARF2, PRORP, PRDM10, RAB6C, SYCE1, HECTD3, SNPH, AKAP11, TRIM25, LHB, EPB41L3, GP6, FAM167A, IFI30, SLC38A12, HERC5, KCTD15, PPP1R26, BRICD5, TRIT1, CSF1R, PLEKHM3, POU5F1, GLS2, SLC45A4, BCL2L15, SESTD1, CCDC71L, H4C15, RAPGEF6, FBXL14, COL13A1, TMEM236, AZIN2, DOC2A, ZBTB34, ABCB5, ATCAY, MEX3A, SLC7A4, ZNF273, LILRA4, DSG3, PIERCE2, ZIK1, KBTBD6, MARVELD3, CCND1, CDIN1, RDM1, GINS1, RUBCNL, ADSS1, ZNF165, CAMK1, KIF23, TREM2, FBXO43, OTUB2, DNAI7, MYO1B, UBE2C, PRKN, CLK2, TPD52L1, FAM184B, N4BP3, IL7, SPDYE16, NRG4, MAGEE1, MNDA, ZNF20, CAVIN1, H2BC26, DNMT3B, ZCCHC24, CSMD2, TSHZ3, PRRT2, CFP, HAP1, RFX3, ABTB3, FBXO48, SLC16A1, CPAMD8, HTRA1, CCDC171, NACAD, H2AC15, KIF18B, TMEM198, HROB, CCDC17, ZNF250, ANGPTL6, SAC3D1, LRRC8B, AGMAT, ARHGEF35, OAF, MCEMP1, EIF4ENIF1, ZBTB47, USP51, APLF, RAB23, EBI3, ANKRD34A, PAXIP1, CRISPLD2, DRC11, CDC42EP2, CTIF, KNTC1, H2BC18, RPL17-C18orf32, CLCN5, TRERF1, ZNF823, PHETA2, ODAPH, MS4A6A, GNG7, CTH, ZNF512B, RIPOR3, FOXJ2, TMEM244, PCDH11Y, CXorf65, AP5B1, TNFRSF10B, HEY2, ZNF678, BRME1, RECQL4, LCAT, CTTNBP2NL, CCDC38, HSF5, TJP2, NEK2, DENND2B, BUB1B, NFIX, DORIP1, ZKSCAN3, DAB2IP, C11orf98, CHST6, PDE6A, MAMSTR, GANC, ZNF347, CYP4F8, C11orf65, SCMH1, RAPGEFL1, ITGA2, CEP128, ETV1, TMEM267, APOC2, P2RY6, HSPA2, TPM2, MAP1A, MYO1C, C1QTNF12, GDF15, ANPEP, WNT10B, OXT, ALDH4A1, GYPE, DACT3, TDRKH, HOXB3, C2orf81, TTC8, MTHFD1L, MYH11, GNB4, AMMECR1L, DCLRE1B, ZNF223, ENPP3, IFIT1, MLF1, MUCL1, PRSS53, NRG1, CATSPERG, CABLES2, WDR19, RSAD2, DNLZ, SLC41A2, ME3, PGAM5, SCARB1, IQCC, SIX5, MAP3K9, CCR1, RAC3, IFI27, KCNE1, TET2, PLEKHH3, DNASE1L2, ZGRF1, ZNF460, ADM, ALS2, CNIH2, NCKIPSD, PACSIN3, ZNF251, RAD54B, ODAD1, LRG1, NEMP2, MYO18A, PAPOLB, PTPDC1, PTPRR, HECW2, BEX1, CRYBB2, TNIP3, TEP1, ELAPOR2, KIF2C, ZSCAN31, ZNF554, TIGD2, ZNF132, ZNF582, HDAC6, NLRP3, SPATA7, ZNF852, CCL2, UFSP1, ZBTB8A, ERMN, CMTR1, H2BC12, ANKRD53, FAM149B1, IFT56, LAMP3, SYCP3, PTPRCAP, MEGF8, NR3C2, TTC12, PNMT, OAS3, DUSP3, PRRG4, S100A9, UNC45B, GSDMA, ZNF616, PODN, TAFA1, SERPINH1, PSPN, C18orf54, CA5A, TXLNB, CUL7, ASPRV1, NGFR, CDC42BPB, MMACHC, ZKSCAN2, BNIPL, VPS37C, ZHX3, PPP1R14A, CCDC7, FAM24B, FPR3, BICDL2, RPL10L, LMBR1, L1TD1, TMEM51, ZBTB45, TLCD3A, CAPN3, TMEM38A, PCSK4, ASRGL1, ATF5, SUFU, CEP85, ZNF555, HYKK, BAG3, PANK1, GEM, MBOAT1, METTL27, CLN5, B9D1, FHL2, CD40, SORBS2, SCD, DHDH, MMP15, FOLR2, SHISA4, HSD17B14, PM20D1, APLP1, MAP3K14, RTN4R, BST1, C8orf58, RUMY3, E2F7, VANGL1, FGF22, TAS2R14, FAM13A, SSTR3, BRDT, MDK, MAPK12, MEGF11, ZCCHC14, IGLON5, NKD1, SLC25A18, GPLD1, ISG15, IL17RD, ARHGEF28, MYH3, FUT2, TNS4, GPX3, CFAP54, GTF3C4, RASAL2, ZDHHC23, KCNAB3, ADAM9, HRH2, PLGLB1, SPINDOC, CCDC40, RMI1, TMEM176A, ANLN, FCER2, SPRY3, DLG2, KIF14, ITIH4, ADAP2, LRRC69, HMOX1, SRC, ZNF486, LAMA5, GPSM1, IGFBP3, TPRN, EBF4, SLC23A3, MTMR3, CAPN5, SKA3, C2, MPEG1, P3H4, RPEL1, CSF3R, MTCP1, GMPR, TGIF2, TMPRSS6, NKAPL, SOBP, ZNF646, ZNF404, HNRNPCL1, TMEM176B, STARD5, MT3, MIPOL1, VDR, LMTK1, ZNF572, HOMER3, ZNF443, PHLDB1, IFIT2, MAST1, EFHB, FOXB1, TNNT3, PBLD, SLC14A1, HOXA1, SAMD13, CCDC106, SDC4, CCL8, ARG2, HOXC4, NPFFR1, TNFRSF13B, VILL, CCDC3, RADX, TAGLN, RGS17, IFIT3, TNFSF9, YY2, MYO5C, TMC4, IRAK3, MRC1, TMEM130, C20orf96, VLDLR, ERICH3, POLG2, TNFRSF10C, PGBD4, FSIP1, ARHGAP32, PALD1, ID3, HYAL2, AMPH, TNK1, CEP70, SPATA6L, TEX14, POLQ, SCNN1A, EML6, RTP5, RAD54L, TRIM17, SCAMP5, ARHGEF25, C8G, CCDC85C, KIF11, NPIPB15, C8orf34, EPC2, SAPCD2, LILRB4, RYR1, NOS3, LRRC37A, DDR2, ZNF25, DEPDC1B, PCDHGA6, CDKN1C, ADM2, BTLA, WFS1, PTK6, SMG8, ZC3H11D, MARK4, DLG3, SERPINB2, FNDC4, CELSR3, RASA4B, RIMS2, C2orf15, GUCY1A1, SLC30A6, KRABD3, STXBP4, PELI3, EIF2S3B, SCX, MARCKS, ENPP4, LEAP2, ERBB3, GLI1, LDB1, TSPYL5, TMC7, CENPI, PROK2, ZNF300, ADCY2, OTOF, TRPC3, MAFB, UBTD1, CLCN2, RNF122, JSRP1, ITGA6, CFAP210, CRYBA4, FKBP7, CDYL2, HIPK4, PRH1, RILPL1, RTL5, ZNF607, TBX1, MORC4, EIF4EBP3, LMO7, RGS13, TAS2R4, PDIK1L, CENPO, PCDH1, TTLL7, PRR11, FAM114A1, H2AC14, SPHK1, C1orf74, ATP6V0C, SMC1B, FAR1, ANO8, PEG10, CHSY3, GAS2L1, OAS1, GAS6, ASAH2B, FCGR1A, ARHGAP22, OTUD6A, VIT, PIERCE1, SERPING1, CCDC154, HK2, FAM227A, DCUN1D3, IFI44L, UBTD2, KLHDC8B, KCTD12, ESPL1, RSPH9, FZD5, CDH23, FAM229A, ZNF257, CCL1, KLF16, ULK1, WDR90, ENKD1, CENPE, MPND, H4C1, ATP8B3, KRT15, IL6R, RPP14, INKA1, CASP10, NEDD4, STIL, CENPN, FSTL3, CCL17, S100A12, CCL23, GARIN1A, ZNF780B, DAPL1, MYORG, GPR34, MICALL2, GLDC, ZBTB42, SHISAL1, ZNF284, PHF2, ZNF763, MCTP1, MAMDC4, AQP11, GCNT2, CYBB, TCN2, SLC26A5, FLVCR1, IFI6, CPT1B, RALGPS2, KRT8, IRGQ, LRRK2, SDS, GTF2A1, SLC5A2, STAB1, FAM81A, CDC50B, BCORL1, SPATA9, TYRO3, MELTF, C22orf15, QPCTL, CACFD1, DMC1, CDC34, RUMY4, LHFPL4, ZDHHC1, ADRB1, CCDC24, VAV2, SORT1, SPC24, CMPK2, SPINT1, KIAA0753, RAPH1, RRM2, LIMS2, WWTR1, SAXO4, NRIP2, CCNE1, MEIS1, ABCB9, AIFM2, CCL3L3, TP53I3, FSCN1, CA13, H2BC12L, ZNF564, C19orf33, PAIP2B, SHF, PILRA, VMO1, GPBAR1, C5AR2, H2AC17, MCAM, ZNF530, PFKFB4, ZNF367, CXCL16, NEK8, PLD4, ZNF664, BTBD6, TRIM58, AKAP12, C7orf25, AURKB, SPAST, KCTD14, PARP3, VSTM4, GRK4, SIK1, CCL22, ABCA1, RWDD3, DCUN1D4, TUFT1, YEATS2, BMAL2, H2AC18, SLC35G1, TGFBR3L, CD300LB, FANCC, DPYSL4, PRSS3, CD4, DRC12, LDHC, TLE2, CDR2, E2F8, IQCN, DENND2A, CCNI2, TAS2R31, MYO1E, KIFC2, TEDC2, UTP25, ZNF730, HDX, VGF, USP6NL, ZNF114, WNT2B, GCNT4, BNC2, OSBP2, SOX12, ITIH1, NCAPH, CRB3, GOLGA6L9, TFRC, NHS, ARIH1, SAV1, TM4SF19, NEDD4L, KIF20A, EIF2AK3, OTUD7A, DNAAF1, TTC24, C19orf81, FBXO2, RRAS, CUZD1, EPHX4, DBN1, CSF1, PKN3, PIPOX, MX1, SLC39A11, KCNH3, CYP2F1, CDRT4, NPW, DDIT4L, NAP1L3, MACROD1, DMGDH, HMSD, ADGRE1, SYNJ2BP-COX16, PAX8, CYP2D6, FNBP1L, VSIG1, RBM47, TTK, TMEM86A, CAVIN4, ZNF503, MCF2L, GABBR1, GNAZ, HPDL, MYO15A, HARBI1, GNMT, CCL19, HIGD1B, PLCE1, MIOX, KLHL11, PSRC1, PAGR1, CBX2, ZNF124, SLC3A1, DBF4B, DEFB1, ENO3, MYOM2, C2CD4D, CFD, APCDD1, LPIN3, SLCO2B1, LGALS2, BBS12, ENPP2, RAB36, SLC26A1, LY6G5B, SCUBE1, RAB9B, NPHP1, DIXDC1, HOXB6, INKA2, PKMYT1, SLC4A5, ESM1, FMO4, TRPV1, GPC2, OLFML3, PTPN23, MMP14, MRM1, TMEM145, WNT6, GK, BORCS8-MEF2B, TLR10, SPAG6, CALHM1, PLK1, LRP2BP, ERI2, UNC5CL, ESR2, FNDC10, SNN, KHDC1, NPM2, TMEM268, RNASE1, TUBB6, ATP8B1, F12, SLC25A23, HES7, DNAJA4, ACOX1, KCNA7, ROBO3, CYTL1, TSGA13, FLVCR2, ADGRG6, FCER1A, KLRC4-KLRK1, PIP5KL1, KANSL1L, CREG1, CLCN6, BCDIN3D, CDK20, RGPD5, ZNF469, ZNF235, ARL10, POLR1G, HOXA4, CTRL, HHAT, GP1BA, NLRP12, WDR72, ERFE, CALCRL, FRMPD1, NUDT13, CLOCK, LYG2, ENTPD2, ADAMTSL3, SLC12A5, USP18, PWP2, TRIO, ZNF436, SLC29A3, PPBP, SECTM1, PRRG2, MDP1, ADCY4, NEU4, RNF144B, BTBD9, DAAM2, NPIPB3, APOL4, CD163, WASL, CFAP95, FRMD4A, SPIN4, TTLL4, WDHD1, PIGN, PLPP2, STAC2, FGD2, BAIAP2L2, MS4A7, IL17RE, RETN, MSRB3, TIMP2, C1QB, ACOXL, PTGIS, CD274, SAXO2, PTGR2, MNMIP1, BACE2, S100A5, ZSWIM4, RAPGEF3, IPO13, MT1A, SIAE, SORD, CTSK, ABCA10, DNAJB5, RGL1, DOK7, BCAR3, SLC16A8, MTMR1, PHACTR1, TDRD15, PGM3, ST14, EXO1, PTPRG, CNKSR2, RBFOX2, CAMKK1, CLIC4, RNFT2, ZNF239, DSEL, LACC1, PEBP4, GOLGA7B, INHBA, AQP8, KCNRG, MFSD2A, RUSC2, GRIK4, SIGLEC1, CUBN, ZNF813, VASH1, ACY3, PLBD1, ADAMTSL4, TMEM238, KLB, GLB1L2, NLGN2, C1orf54, ASPHD2, IRF6, ZNF66, ZFP28, ZFTA, ANKRD22, DISP1, CCDC121, CNNM4, CXCL10, ZNF417, WDFY4, MT1M, KREMEN2, IL20RB, POLA1, CD24, TMEM255A, KISS1R, ABTB2, LILRB2, SH3D19, ALS2CL, F2RL3, ZNF135, BSCL2, APOD, TRIM45, INAVA, PTPRK, JAG2, SMIM1

Column: 13046_2024_3002_MOESM4_ESM.xlsx-GSE164690-names
Genes (1777): SCN3A, TGFBI, LAMC1, STK10, FAR2, C19orf38, SDC3, NLRP12, IL17B, MMP24, TMEM169, LAPTM5, LAMA4, TTC7B, KCNK9, LRRC15, PRR33, SPTB, NRGN, SOAT2, CD34, TSPAN18, PLVAP, TNFSF12, ZP2, KCNE5, IL11, PLCH1, LOXL2, NTM, GSC, PTCRA, IQSEC3, DCLK3, ADAMTS6, ACSL4, IFIT1, WARS1, SRARP, DMXL2, PRKCQ, CC2D2B, IL10RA, ELFN1, CXCL11, SLAMF1, SLC2A3, IGDCC4, LAMB1, KANK2, ANXA13, VIM, CRP, P2RY8, RUNX2, SYDE1, EMP3, NKAPL, PRAM1, LRCOL1, ADGRF5, C20orf141, HECW1, TRIM46, ABCA4, ZNF320, SGPP1, HIGD1B, ZNF469, HCST, CCL4L2, FREM3, TMEM150B, XPNPEP2, NR5A2, APLNR, OLIG1, ETS1, PTK7, ADAMTSL2, SV2A, SOD3, LILRA1, FLT4, CCDC141, FHL3, LILRB1, LYVE1, IL1R1, APOL3, ANTXR2, ADAMTSL1, KBTBD11, NAALAD2, FAM124A, MAPRE2, PREX1, ADAMTS12, GLIS3, ZNF835, SPRR2G, CXCL9, CLEC14A, CT45A10, EFHD1, KHDC1L, CXCL5, PF4V1, ARRB1, SHBG, PWP2, ENTPD1, SPEG, C8orf89, GBP1, FMNL1, PROX1, TAGLN, ZNF549, MCHR1, GFRA2, TDO2, CD300LB, ARAP3, SPRY1, RGS3, CUBN, RGS13, HSPB3, FMNL3, LIPN, C3orf80, OR52I1, PALM2AKAP2, STX2, GPR162, PHC2, CSMD3, VSTM1, HOXD10, MAGEA11, NPAS4, CRTAM, PEX5L, LMOD1, KCNA3, TNFRSF4, WNT2, CLEC4D, FCER1G, FILIP1L, AGER, LAMC3, FAM20A, TMEM170B, RYR2, PADI4, PCDHGB6, APOBR, TRIL, ZNF385D, ITGA1, KIAA1614, SMAD9, KCNE1, ZNF844, ACAA2, RECK, AIM2, RPS6KA2, KLHL3, MYOZ3, HOXD3, ODAD2, GPM6B, RASL10A, CYFIP2, MROH9, WWTR1, ACCS, THEMIS2, KNDC1, TRAPPC3L, LCN6, CALHM5, GPR174, RGS17, MAGED4B, COLEC12, ATP8B2, LPL, CLDN5, TAS1R1, SHISA4, SIRAL2, CXCL14, DSEL, RTP5, VWA3B, STC2, ADGRA2, TSPAN32, TASL, HIF1A, CAVIN2, PRR16, SMIM10, ALDH1L2, CD33, SLC24A1, KCNMB2, OR51E1, NNMT, TMEM140, DLL4, BTN3A1, PPP1R16B, SH3RF3, TREM2, COL5A1, HBZ, FABP4, DLX2, TRDMT1, TMEM217, OSM, CST3, NLRC3, NKG7, MATN3, TAMALIN, CYP2C9, LAYN, TBX1, CYSLTR2, MGAT5B, ELK3, NLRP3, RGS1, ZNF506, PECAM1, ADGRE2, MAP3K7CL, AXIN2, CD81, CACNA1H, ATP11A, MS4A6A, FZD10, PXDN, CALCRL, EFNB3, OTOGL, FABP3, STAB1, VENTX, SOX5, GTSF1, POU2F2, ASGR2, KCNA5, WDR86, SPMIP7, ACKR5, AKNAD1, VGLL3, PCDHA7, HAS1, FAM78B, FIBCD1, LIPC, AOC3, GPC6, TMEM100, EFEMP2, CPNE5, SLC22A15, UBQLNL, PMP22, FGR, PRCP, ZCCHC18, MYO7A, EVA1A, MME, LRRC25, CTSL, HRC, COL10A1, HRH4, LIMD2, MYO5A, RDH8, TREML1, IGFBP7, TBXAS1, GRM2, CCDC198, TNN, FAM180A, ELOVL2, ZNF677, HIPK2, PIEZO2, PKN1, SASH3, FIGNL2, SHC3, PNLIPRP3, ICAM2, NEGR1, PRSS53, GRAMD1B, ADGRE3, COTL1, TEK, MYCT1, LY86, CSGALNACT1, WFDC1, GATA2, SLC6A1, RASL12, CD93, OLR1, ZNF132, FERMT2, BEGAIN, OBP2B, CLC, MS4A4A, RASAL3, KDM4D, GNMT, MAGEA3, KRT75, ZNF697, SPN, LRRN2, LFNG, LGALS1, ATP8A2, ZNF608, FCAR, MEDAG, TESPA1, MCEMP1, NR4A3, VPS37D, ACTC1, PSORS1C1, HTR7, SCN3B, RNF144A, CDH6, RGL1, CEP295NL, MYO18A, CD209, TLR4, RHD, ART3, LAMB2, DOK1, SMIM3, CCL3, ANKRD53, TNFRSF1B, HOGA1, RAMP3, FAM229B, INPP5D, LIMS1, CD300E, IFI6, SLC6A4, CPLX1, GDF3, NAALADL1, COL24A1, DOCK2, JAML, MMP13, GIMAP5, SMIM17, TFEC, DTNA, C1QA, HLA-A, GRM3, WNT5A, ZNF154, IL13RA2, TRPC6, SLC6A7, ARHGAP9, KCNK3, RAB33A, GPSM3, SOST, TGM2, CD163, ALOX5, STAT4, DCC, ZNF625, SIGLEC9, KCNJ8, FAM43B, RPL10L, PTPRC, SULF1, GLT8D2, ADRA1D, COL13A1, COX7A1, CMTM5, MMP11, FKBP10, EVA1B, DACT1, ITGB1BP2, PRTG, CSAG1, ARHGAP31, SLCO1C1, CD52, CDSN, MEF2C, BMP8A, ECM2, CRISPLD2, RFLNB, C1orf162, TWIST2, BMP8B, PCDHGA12, AQP9, SCN2B, TIMP2, GABBR1, SPI1, TMEM200B, FAM25A, CCIN, ASMT, AHR, MMP10, SPOCD1, NPDC1, CXCL6, GPSM1, INAFM2, TMSB15B, PTPRE, LXN, SRGN, TMEM221, MPEG1, C1QTNF4, MYH10, HAS2, PPP1R17, EVI2B, FCGR1A, SERPINH1, ODAPH, RPH3A, SEC14L6, DPF3, CEACAM21, HCLS1, IFITM3, CMKLR2, SPINK6, BMP6, KRTAP7-1, FPR1, THSD7A, EML1, MIXL1, PDE1A, CLEC1B, CD36, CD180, ARSI, TAGLN3, CYRIA, RIN3, CRACR2A, MYT1, WNT6, CARD16, FAM133A, BCL2A1, WT1, LY96, PF4, MASP1, BST1, C1QB, FXYD5, F2RL2, PIK3AP1, LATS2, AEBP1, SLN, CEP170, CCN2, PDE1B, ADAMTS2, PCOLCE, SBSN, IL16, CD48, MAGI2, C11orf21, NOX4, SFMBT2, CCND2, PCDH17, TMEM74B, CLEC5A, PIK3R5, ZNF883, KANK3, GIMAP7, STARD4, PDLIM7, C2, GRAP, NKD1, OLFML2A, LRRC17, RGPD4, DDX43, TNFSF13B, TBXA2R, IFI44L, RASGRP3, PRL, C3AR1, LINGO1, SMCO3, PRX, SCN5A, CRX, GUCY1A1, KCNF1, GNAI2, CD226, SYT11, ZSCAN4, MMP16, C1QTNF6, RNF175, FOXS1, HTRA1, MPDZ, CCR4, RNASE2, LGALS2, IFNE, ASPRV1, DRAXIN, TRPV2, CDA, MLLT11, MSX2, ARHGAP6, ZNF730, CSF3R, MAGEL2, COL18A1, PDE2A, LRFN5, HECW2, RAB3B, CXCR1, HAVCR2, ADRA2A, ARHGAP15, ELFN2, PLIN2, WASF3, LILRB2, OLFML2B, FERMT3, TMEM273, KIF19, EVC, PAGE2, TSBP1, LAIR2, SLC2A7, RIPOR2, VCAN, EPSTI1, KCNG2, PAEP, NHLRC4, WWC2, JPH2, AQP7, VEGFC, SERPINB9, LRRC38, GYPE, NR1H3, SLC30A3, MAGEA4, SLFN12, FAM162B, CSPG4, SPRED3, HIPK4, CD200, SAG, MAN1A1, HOXB6, TSNAXIP1, SIRPA, MKX, NKX6-1, CD86, BCAT1, CD300LF, LIMS3, PLEKHO1, FAP, UTRN, HACD4, PHACTR3, GLT1D1, GALNT9, UPK1A, ADCY1, ZNF660, CHN1, PPP1R18, APBB1, ZNF521, MFAP2, FGD5, HYAL2, MICAL1, CPA5, GIMAP6, FYN, CCDC69, MAP4K4, ERLN, FAM124B, RET, P2RY14, EMX2, ZNF135, IFI30, NR1I3, TM4SF18, RASSF2, MT1A, SYN1, MPP1, OR11G2, DDR2, SLC38A4, SYNE1, TFF3, PTGDR, IGF1, DAAM2, UNC5A, VASH1, EPHX4, FRY, PDE7B, COL9A1, EDA2R, SERPINE1, COL5A3, GDF10, FCGR2B, ADAM12, LPAR4, ATP1B2, GPR65, FAM9C, P3H3, MRAS, POPDC3, UBTD1, SIGLEC15, TIE1, RFLNA, PRDM8, ZNF439, CADM1, LILRA4, SLITRK6, G0S2, LYZ, ZMAT4, INHBA, PEAK1, PRPH2, LILRA5, SYNPO, CLEC4M, TM6SF1, S100Z, CTSS, FKBP7, LRRC4B, AGTR1, PIWIL2, PKIG, RASGRP2, SLC13A5, LY6H, SLC11A1, COL6A1, PTPN22, MEFV, EHD2, NFAT5, ITGA5, BLK, TCF4, HLA-C, IL3RA, PYGM, TUBA3E, JCAD, VAT1L, BEST4, COL9A3, FILIP1, PROK2, CCL3L1, SIGLEC10, CLEC4E, CCR2, CNN1, KCNMB1, STK32B, CXCR6, RSPO4, PPY, SOX18, RBPMS2, NREP, GATA4, LRRC10B, SIGLEC5, SMPX, CCN1, ARHGEF25, HSPG2, PLEKHG4B, MOCS1, PTH1R, POU3F3, DCLK2, MSRB3, RNASE1, PHACTR1, LRRC36, TTLL11, CFAP46, DOK3, HOXD8, XIRP2, ZNF528, SYNE3, LHFPL6, DOCK8, RHOH, GRIP2, ENG, ZNF486, AMIGO2, HLA-DRB1, CDHR1, IL6, PGA5, WNT7A, SIGLEC7, ALPG, SAXO4, SCIMP, CD300LG, CAMK2A, CDH11, MYT1L, ARHGEF15, SOX11, TMEM204, KRT222, UBE2U, GRIK5, MMP2, CNGB1, PCDH9, RHOBTB1, SLCO2B1, CSF2, HEY2, PCDHGA11, GRK5, RGS5, SHROOM4, MAPK12, KRTDAP, MX2, ZNF626, ROBO4, GRID1, HAPLN4, GAB3, HOXB4, RCAN2, APH1B, STARD13, TRAF5, DOCK6, DLG4, CADM3, MPIG6B, ZFP92, FOLR2, ANGPTL2, ST3GAL2, PHLDB1, COL1A1, PLXDC1, ACTN1, TMEM213, TMEM158, S1PR4, NME8, ANPEP, DDX60L, FAM89A, CNR2, DTX1, BRINP2, LAT2, GRP, F2R, SST, TFPI, TUBB1, CYP17A1, CHST11, KBTBD8, BATF3, CYTIP, CD1E, GYPB, KALRN, NLRC4, KCNK5, HLA-DPA1, DIXDC1, ITGAL, JPH4, RGCC, SLC24A4, ACSM2A, IHO1, LILRB3, LRRN3, LRRC32, ZSCAN1, MYLK2, DUSP26, ADGRB3, SLC25A27, LAMP5, RGL3, GNA14, CD1C, SULT1C4, CCDC152, LCN1, PABPC5, FAM186B, SELP, RTL3, COL4A2, LTBP1, KCNE4, KCNN2, MAP1A, P2RX1, RNASE3, CATSPER1, BTK, DCN, PLEKHO2, QPRT, FAM110D, ZNF681, PDE1C, FBLN7, SLC43A1, KCNJ1, EPHA3, EBF1, S100A3, RDH12, PRKCB, CNR1, SLC46A2, COL4A1, IFIT3, CCL7, APLN, PCDHGA10, FAM25C, NT5E, ABCG4, FBXL7, HOXB5, PAPPA, GLIPR1, LTB, CCN6, SHC4, NOSTRIN, PLA2G5, OPRL1, PLCB4, EBF2, PCDH10, DDX60, SNPH, ARHGEF6, SLC9C1, ENPEP, IL7R, CFI, COL5A2, PODNL1, PCSK5, NCF2, KLK7, A2M, CD53, THBS2, RPGRIP1, OPRD1, CBLN1, TMEM233, FSTL5, PHF24, FGF5, CHSY1, OPN4, C5AR1, SAGE1, MNDA, ECEL1, PLXNC1, PRKG1, PLD4, MOV10L1, HS3ST2, GK3, SLC4A1, GPRIN3, IRF4, EDIL3, SMOC1, IFFO1, FLI1, CDH5, HOXD11, CMKLR1, PTPN7, COL6A3, CD302, AIF1, SLC5A4, WFS1, PAG1, SUN3, SPDYC, GFAP, PTPRB, SLC6A17, NAP1L2, DCHS1, DLX1, PLXND1, MYOM3, TSPAN11, HLA-G, SEMA3A, CELA1, ADARB1, TNFSF8, SLC16A6, ANGPT4, ABI3, MAGEA9B, SNCB, PLEK, IRAG1, ARMH1, CASP5, PALM, GABRA4, PARVG, BMP5, CYP46A1, LHX1, RPL36A-HNRNPH2, UTF1, FNDC1, CCR1, NOD2, TAS2R30, ABCA1, HTR1B, SPDYE1, TULP2, ERFE, LILRA6, SLC9A5, IL33R, ROBO3, VAMP5, NRG3, PLPPR4, C16orf54, SUCNR1, GALNT10, ITGA4, TTYH3, PIK3CG, FAM25G, PPP1R14A, LDB3, ADAP2, HLX, SDS, UBAP1L, KIRREL1, NRP2, NTRK1, RGSL1, ACSM2B, CHST13, EVI2A, AK5, LRCH2, BCHE, SELPLG, MYL4, TNS1, BTLA, FAM156B, CCL13, KLK5, GASK1B, COX4I2, NFE2, TDRD1, CCM2L, PCDHGA9, RPS6KA6, TAL1, C11orf86, FLNC, ICAM3, IL31RA, LUM, GIMAP1, SIGLEC14, NPTX2, NFATC4, SVOP, PCDH12, SEZ6L, F2RL3, GSDMA, APBA2, SEMA6B, CAVIN3, NEFM, MYADM, EMID1, ADH1B, DCSTAMP, CYTH4, CEACAM3, IGSF6, USHBP1, GPR68, GLIPR2, CACNA1C, CXCL13, SLC18A2, KCNJ3, PDGFB, EPAS1, MEIS3, CD300C, CDH2, GRIA3, GPR132, FAM228A, BAHCC1, GIPC3, EDNRA, COL6A2, C11orf96, SLAMF8, SCN1B, SACS, TNFAIP6, ANKRD28, LRRC8C, RETN, PMCH, NEU4, CST7, NOS1, ASIC2, PARP11, TBX2, AOAH, KRABD1, PALD1, CASP14, CACNA2D3, CNTN4, STAC, ABCC9, DPEP2, ATP10A, ITGA11, FAM171B, ISG15, VMO1, LAIR1, FRMD5, APBB1IP, CLEC10A, PREX2, KLHL6, IGFL2, FBN1, RGS7BP, ADGRG3, SELENON, GPR183, GRM8, IGLON5, SNX32, SLA, IFITM2, RFX8, SCG5, DIPK2B, CYYR1, SCARF1, LDB2, ITIH3, ATP1A2, RGS16, MAGEA12, APCDD1, GNS, PLCXD3, VSIG4, PSG1, LMO2, IL24, LILRB4, GPR35, SPARCL1, TNFSF13, FSD1, COL11A1, FLRT2, ITGA7, IMPG2, LEF1, ZNF793, HHIPL1, ASIP, IRF8, NEXN, LRRTM2, ACRBP, AP1S2, SPARC, MYO1F, PCDHGA5, SAMD14, CTCFL, FLT3, NDST3, GLDC, PCED1B, REP15, TLR8, TRIML2, ELMOD1, TEX11, ST8SIA4, XIRP1, BIN2, CIMIP6, RASGRF2, MSMP, RAMP2, OR5P2, PSD, MFAP3L, HLA-DPB1, OR5H14, WFDC12, ALPP, HLA-E, GALR1, OTOA, RAPGEF4, ST8SIA2, CA8, NID2, LCP2, MAP3K12, DNAJC25-GNG10, BMX, ALPK3, IL12RB1, NR2F2, ARHGEF17, DCBLD1, GPR4, DOCK10, C22orf15, KCTD17, WAS, TBC1D3D, SULT1C2, CALD1, GAB2, COMP, CEND1, STARD8, KLK8, BTN3A2, PRSS23, HEPN1, CCL4, RBM24, FN1, ZEB1, RCSD1, LOXL3, SH2B3, IFITM10, CLEC1A, DNAJC12, TECTA, RHOQ, IL10, CD163L1, PDPN, CD37, CD300A, PAX3, CLMP, PLPPR5, CLEC12A, COL8A1, KIF3C, MYL2, SLITRK3, ODAD3, FAM174B, NPIPB13, ZNF814, IBSP, GAPT, PAQR8, AMPH, CAV1, CHRM5, WIF1, BRSK2, HMOX1, P2RY6, LST1, SLC46A3, KRTAP13-2, FFAR3, NALF1, SLC10A6, CKM, RNF112, ZNF737, CCDC188, INSL3, CCR6, SCT, NID1, FGFR1, SMTN, HLA-DQA1, CTHRC1, PGC, PLPP7, PGM5, ITGA9, GPR84, FKBP1C, POSTN, ADAMTS5, LPXN, INPP4B, ZNF671, ZIK1, SMARCA1, DUSP6, SCN11A, ESM1, STC1, CARD11, SLC35F1, CD79B, OR3A2, DNAH17, CYP3A43, ZFHX3, MMP3, ACKR4, MRGPRX4, TSPAN9, MYL9, MT1E, NOVA2, C1orf54, DDO, CAVIN1, RAB9B, SFXN3, NCAM1, ZP1, GGT5, RNASE6, FAT4, MAB21L2, STMN2, NETO1, TGFBR2, PLN, C5orf46, SH2D3C, EMILIN1, OLFM2, HK3, GIMAP8, MCAM, IL18BP, GPR173, PILRA, SLC38A5, PXDNL, TMIGD3, SGIP1, SNRK, DAB2, FAM167B, ELMO1, SPAAR, MAGED4, RASL10B, ADAMTS7, PTPRN2, SCN9A, KCNK17, ATP6V0D2, COL14A1, CACNA1G, JAM3, CORO2B, SPRY3, DUSP15, SERPING1, KLHL14, SMOC2, HOXD9, BCL6B, CLEC11A, MICAL2, MRC1, HRCT1, OSCAR, ZNF880, OAF, GNG11, CTSK, S100A4, ZC4H2, CETP, LMNTD1, ERMN, CABP1, MYO7B, CTAG2, ROPN1, SAMD5, TREM1, SLC7A5, LILRA2, SH3TC2, NEK10, RAB37, PRUNE2, ZNF683, VCX, GUCY1A2, CNRIP1, AQP1, FBXO39, COL3A1, NDP, MOGAT1, SAMSN1, GMFG, GREM1, RXFP1, BGN, ADA2, GP9, CCBE1, NR5A1, LDLRAD2, B2M, CD248, SIRPB1, NAV1, FCER1A, HNMT, OR10H1, CMTM2, HLA-DOA, ZSWIM2, TGFB1I1, MMRN1, ZNF772, C8orf48, CD244, ACTA2, VN1R1, ZNF69, P2RY10, HTR1F, ERG, PARVB, HAPLN1, PMEPA1, NICOL1, S1PR1, CORO1A, C6, ADM5, KIF17, CR1, RASA3, NDN, TMEM244, TMEM255B, PHOSPHO1, CRMP1, SCARA5, ZNF467, CD8A, ACAN, DGKI, NOG, CFAP58, ANGPT2, SMARCD3, KIR3DL2, FHOD1, ZNF726, DSG1, CLEC7A, GRIK1, KLK6, APBB2, ZNF366, GBGT1, RNF182, PDCD1LG2, ZEB2, VWF, HSPA12B, MMP1, TNR, LYL1, CD84, PPBP, PTGS1, SLC7A7, AFAP1L1, SHANK3, ANKRD1, PIANP, CADPS, TIMP1, HHEX, PCDHB6, HMGA2, PCDH18, DLC1, SELL, MYO1G, ACKR1, CACNG8, EREG, APBA1, SAMHD1, TECPR1, LIX1L, TRIM5, DOK6, STEAP1B, CLEC4A, ANO3, RHOJ, IRGM, KRTAP21-2, KCND2, GDF6, KCNIP1, GPR20, C4B, BMP2K, GNA12, KCNN3, NOD1, FCN1, MS4A7, LAG3, CASS4, TMEM238L, ANXA6, GBP5, HLA-F, CRACD, PTGER2, EGFL7, CCL15, MGP, AVPR1A, WIPF1, APC2, SH2D2A, AXL, HLA-DRB5, CELF5, RASGRP4, TMOD2, PTPRG, PCDHB8, ITGA10, ZNF665, SAT2, ITGAX, MCRIP1, KIF21B, PIPOX, FHL5, GUCA1A, GALC, HLA-DMA, THSD1, ZNF492, LHFPL1, CASQ2, COL1A2, ACVRL1, TOX, KDR, OLIG2, ABL2, TRPM8, TYROBP, FOLR3, FRZB, CRIM1, DOK2, HLA-DOB, KCNK10, GLIS1, TSPYL5, TRAF3IP3, MAP4K2, ADAMTS4, CYBB, PTPRN, CCN4, ADCY4, ATP8B3, CCL14, CPXM1, ZNF85, PEAR1, KLHL4, VIP, LRRC55, TEX29, FLT1, LGALS12, ESAM, ARSG, PRR9, GPBAR1, CACNA1A, CD4, FSTL1, GRAPL, P2RY13, HLA-DRA, SH2D5, EXOC3L1, DPEP1, ST6GALNAC3, FCGR3A, RELN, ACTG2, NCKAP5, EPB41L3, PLCZ1, TIMP3, SATB2, CCR5, SUGCT, NCKAP5L, KLRC2, DGKG, PDE6G, NGF, HSPA12A, INHBB, SLC22A10, JAKMIP2, ECSCR, CBLN4, SCART1, CFP, DKK2, RGPD2, TMEM130, NCKAP1L, NRK, PSTPIP1, CD1D, SNX20, TPM2, HEPH, GP5, MMP17, SPRY4, TEX14, BMERB1, NRP1, CHSY3, GJC1, PRKCA, NKX2-2, COL4A6, PRR5, PBX2, ITGA8, HAMP, ARHGAP29, HSD17B2, SFRP2, CLIC5, NRROS, ENPP3, TRPC3, SHC1, EPGN, OBP2A, LGI4, PIP, PI15, CCL21, KANK4, PDGFRB, ARHGEF40, RASGRF1, TUBA1A, NES, CMTM3, INPP5A, THY1, PLA2G7, ITIH5, CCDC102B, TCEAL7, GJC2, CERCAM, FREM1, CRYBB1, SETSIP, FNDC4, FZD4, ASGR1, FAM78A, AGMO, MYLK, DENND2A, TFCP2L1, ADAMTS18, FPR2, OLFML3, KCNAB1, CACNA2D4, SH3KBP1, ST3GAL6, ACTN2, PCDHB5, GIMAP4, ZNF415, PPEF1, SLC38A11, AKAP12, ACKR2, ADGRL4, CSF1R, ANGPT1, SPATS1, RPS10-NUDT3, EGFL6, BATF2, THBS1, DYSF, RAB3C, TNC, ERP27, MYOCD, CYP26B1, MPO, FRMD3, SCN4B, TRPC4, CCRL2, MCF2L2, RGS18, ARMCX1, ADAMTS15, EXOC3L2, UBASH3B, C8orf34, PDE4B, ELAPOR2, TGFB3, HLA-B, FCGR2A, RHEX, TNFRSF8, CAPN11, ADPRH, SHE, CIMAP1D, ALOX5AP

Column: 13046_2024_3002_MOESM5_ESM.xlsx-Sheet1-gene_symbol
Genes (16): SLC34A2, CXCL3, CXCL5, IL6, BPIFB1, MUC5B, CD300E, LIF, CXCL2, CSF2, BPIFB2, CSF3, CXCL8, IL24, NELL1, OSM
